Paper: PMC3842328
Gene lists read by software from the paper's tables and supplementary files (Rummagene). Names were converted to human gene symbols, whatever the organism studied; row order is not kept.

Column: pone.0081071.nxml--Unnamed_0; pone.0081071.s001.docx-0-Gene
Caption: 0.67 (0.49-0.93) and 0.58 (0.38 -0.88)from malaria infection in general (Table 3) and UM (**Table 4**)  Results of genotype associations between selected SNP and syndromes of malariahHbSIL4IL10IRF1TLR1TLR9IL17RDIL17RE
Genes (17): IRF1, TLR9, IL1B, IL4, TNF, IL13, TLR6, IL10, TLR4, TLR1, LTA, IL1A, IL22, IL20RA, IL17RD, HBB, IL17RE

Column: pone.0081071.nxml--Unnamed_1
Genes (7): TLR1, TLR9, IL4, IL17RE, IL17RD, IL10, IRF1

Column: pone.0081071.s001.docx-1-Gene
Caption: with hHbS was only found in the Semi-Bantu and not Bantu (Table S2 in **File S1**)  Material S1, Membership of The Malaria Genomic Epidemiology Network (MalariaGEN). Table S1, Minor Allele Frequencies and Test of Hardy-Weinberg Equilibrium in selected candidate SNPs across ethnic groups. Table S2, Results of genotype associations between selected SNP and syndromes of malaria in the two major ethnic groups.(DOCX)  Click here for additional data file
Genes (8): IL17RD, IL17RE, IL4, TLR1, IL13, IL10, IRF1, TLR9
